Paper: PMC10319840
Gene lists read by software from the paper's tables and supplementary files (Rummagene). Names were converted to human gene symbols, whatever the organism studied; row order is not kept.

Column: main.pdf-1-ADYC2
Genes (9): XK, ACTN2, MC1R, GSN, ASIP, TRPM1, SDHAF3, STOM, HSD17B3

Column: mmc1.pdf-2-Gene
Caption: breeds of horses in each clade are detailed in Figure 1 legend and in **Table S5**  Document S1. Figures S1–S6 and Tables S2–S5, S7, and S9
Genes (19): CKM, ASIP, STOM, PDK4, HMGA2, PTGS1, ROPN1L, SDHAF3, XK, MSTN, LASP1, ACTN2, GSN, TRPM1, MC1R, COX4I2, ZFAT, HSD17B3, COX4I1
